Paper: PMC5102783
Gene lists read by software from the paper's tables and supplementary files (Rummagene). Names were converted to human gene symbols, whatever the organism studied; row order is not kept.

Column: v1.xml-Table_1-Guest; v1.xml-Table_3-Molecule; v1.xml-Table_6-Guest
Genes (9): C12orf57, C2, C3, C4A, C5, C6, C7, C9, SUPT20H
